Gene lists read by software from the paper's tables and supplementary files (Rummagene). Names were converted to human gene symbols, whatever the organism studied; row order is not kept.

Genes (6): GAPDH, ADAM22, ACTB, ABCB1, SRI, ABCB4
Column: 13046_2023_2879_MOESM2_ESM.docx-0-RT-qPCR
Caption: For RT-qPCR, RNA was isolated with an RNEasy Plus Mini kit (QIAGEN, Cat. 74**1**)  Additional file 2: Supplemental Table S1. Primer sequences used for RT-qPCR and DNA-qPCR

Genes (9): ABCB4, MDH2, CACNA2D1, SEMA3C, TMEM243, POR, ADAM22, DMTF1, MAPK15
Column: 13046_2023_2879_MOESM4_ESM.docx-0-Upregulated_RNAs_in_two_PR_models_1
Caption: 0.05. RNA-seq analysis identified 720 upregulated genes in PR cells (284 unique for Patu-T; 40**3**)  Additional file 4: Supplemental Table S3. List of upregulated RNAs and proteins shared between Patu-T PR and Suit-2.028 PR cells. Common hits in RNA-seq and proteomics data are indicated in bold

Genes (7): SRI, SRXN1, TMEM120A, SACK1H, TBC1D13, EEF1A2, ABCB1
Column: 13046_2023_2879_MOESM4_ESM.docx-0-Upregulated_proteins_in_two_PR_models

Paper: PMC10759666
